Paper: PMC6868471 (part 1 of 3)
Source: Rummagene, which extracts columns of genes from supplementary tables. Genes are given as human symbols even where the study used another organism, and not in the table's order.

Column: DB190204SupplementaryData5.xlsx-DEGs_in_glomerular_cells-Symbol
Caption: Supplementary Excel File 4
Genes (83): MUSTN1, RHOJ, S100A10, C11orf96, TAMALIN, MYL12A, ITGA3, BGN, CYP4B1, MAT2A, LOXL2, COL15A1, NBL1, TPM2, NR4A2, TMEM54, ELK3, EDNRB, NAP1L1, DCDC2, TGM2, GPX8, SLC43A3, PTPRO, S100A13, TAGLN2, SULF1, PECAM1, GIMAP4, CLIC5, COL4A2, CPE, DDN, B3GALT2, HTRA1, AQP1, PCOLCE, NPHS1, CLEC1A, RARRES1, PTH1R, SNCAIP, CD300LG, NET1, TAGLN, SERPING1, HSPB8, PLSCR1, AMOTL1, FABP4, MAGI2, PCDH17, CEMIP2, C1QTNF1, RGS4, SLFN5, MYOF, NRP1, MARVELD1, STMN2, CGNL1, PLEKHH2, VEGFA, ARHGAP28, RRAD, ACTN1, CALCA, DEPP1, PLK2, FHL2, GADD45B, PDLIM2, CTSV, AEBP1, KLF6, COL4A1, EGR1, ACKR1, VWF, C1QTNF7, RASD1, WT1, NPR3

Column: DB190204SupplementaryData5.xlsx-DEGs_in_tubular_cells-Symbol
Caption: Supplementary Excel File 4
Genes (158): PPP1R1A, HNF4A, PECR, ALDH1L1, GHR, HSD11B2, CUBN, TTC36, RALYL, GCDH, CYP2J2, AOC1, AQP6, OXGR1, BCKDHB, KIAA1191, PDK4, SORD, ST6GAL1, SDHB, ACOT13, ACADSB, ECHS1, SCNN1B, SLC2A2, MID1, SOD2, KRT7, BKGD, TMEM174, XYLB, SLC22A8, KRT19, KNG1, SLC13A3, FMO1, PIGR, DAO, TOX3, SHMT1, SUCLG1, RAB11FIP3, HADH, SLC12A3, PAH, SELENBP1, CGREF1, SLC4A4, ACY3, CLCNKB, RHBG, FMO2, SLC4A1, PIPOX, SLC27A2, PTGFR, CDH6, KL, AKR7A2, TMEM72, HAO2, KHK, TMEM213, SLC7A13, GATD3, G6PC1, ATP6V1G3, EGF, RNF152, NUDT4, TRPM6, HMGCS2, SLC34A1, HEPACAM2, GPD1, TMEM52B, UGT3A2, TCEA3, CWH43, TNFSF10, HYKK, GLYAT, SFXN1, BPHL, CLDN4, CHDH, CYP2E1, SYN2, ALDOB, HPN, FAHD1, KCTD8, KCNJ10, CLDN8, ETFB, PAPPA, GLOD5, RHCG, FGF9, MIOX, QDPR, ABHD6, PVALB, ATP6V0D2, WFDC2, CAT, ATP6V1C2, ABHD14B, ASPA, SPP1, SLC22A12, SLC22A6, CYFIP2, KCNJ1, ZMYND10, ALDH6A1, PDZK1, FITM1, INMT, RAB27A, FOLR1, MPC1, AMN, IDH1, ATP6V1B1, GDF15, PHYH, FOXI1, SLC6A19, ACAT1, VDR, CA12, TRPM3, HAGH, LDHD, CHPT1, MLXIPL, DPYS, ASS1, PCK1, SLC26A1, SMIM24, SLC4A9, WNK4, ITGB8, TMPRSS2, CLU, DNASE1, CNNM2, ABCD3, ALDH8A1, CMBL, SLC6A18, ACO2, ACOX1, CHCHD10, NAT8, PRODH

Column: DB190204SupplementaryData4.xlsx-Segmental_GS-Symbol
Caption: Supplementary Excel File 3
Genes (1011): RND2, SAMD9, ZNF502, DUS2, WNT6, ZNF141, CIDEC, ABCA10, EIF3B, HSPA12B, MAGEH1, PIK3CA, KCNQ4, ZNF761, MESD, ZNF292, KLK5, AMACR, TRDN, S100A2, ADCY4, FAAP24, SLAIN1, NEIL2, TIGD2, MRPS27, NR1H2, SPTLC3, ARMCX4, JRK, LIPE, TIMP2, TMEM176B, SENP6, SLC23A2, ZNF708, ZNF41, NFASC, SLC68A1, MMP25, ENTR1, ZNF644, ZNF10, FEN1, ZNRD2, ROCK1, TUBB4B, ST6GALNAC4, ATG101, H2BC5, BRD10, ZNF737, MAN2A2, RPRM, ITGA1, SHANK1, NEURL1B, FRMD4A, CMTM5, REV3L, ARHGEF7, ZNF497, TTLL3, TBC1D22B, HLA-DOA, TRIM62, ARRB1, PCBP1, USP45, CYB5R5, CXCL14, CLMP, ZNF70, RRAGA, ALG2, H2BC15, ZNF862, COL25A1, SMYD5, CDO1, IHO1, QRFPR, PCNT, SLC25A19, HRC, DYNC1LI1, GAN, SLC35E2B, RBM42, PRP4K, SLC6A16, CRP, RTCB, FAT2, ODF2L, NEXN, TOP3A, ZFPL1, SCUBE3, NUBP1, CSAD, SERINC5, ZCCHC14, LRP1, AOC3, SNRPA, KLF10, BPNT1, SNAPC2, CFAP20, NR2E3, CLDN2, EPM2AIP1, PODXL2, RFK, BEX5, PPP1R14D, KCNS3, ANGPT1, HAUS8, CNTN1, SETDB1, BICRAL, MAPK1, MLF2, ELOVL1, PDPK1, ALAS1, RPP38, CSRNP1, FILIP1, CDR2, MDH1, TCEAL3, C1QBP, CFLAR, NHS, KIAA1210, CAAP1, ITGA9, ATP5F1A, RHNO1, ARL8A, DNAJA1, C5orf15, ZNF638, DNAJB5, PES1, RUFY2, EFS, DNAJC1, DDX24, TBC1D5, RARG, EAF1, VSNL1, SMARCB1, PRELID1, SUN1, FGFR4, BTBD9, STAP2, FAT4, RASA1, PIGS, SLC35B2, GSTO2, NKIRAS2, PRCD, MRPL2, GLA, PJA1, C3orf52, NBPF12, ELF5, PNMA1, ADCY6, NAALAD2, HDAC4, PATL2, DNAJB11, CHMP4C, PGBD5, ARHGEF39, SEC14L1, SDSL, CFAP298, PRKAA1, EBF2, SMYD4, WASF3, ZNF33A, APBB2, PLEKHM1, PHF23, HDGF, CCDC22, HECTD2, ATG9B, KDELR1, R3HCC1, ZBED5, ATG13, CLP1, SORBS3, HS6ST3, SAMD9L, PAF1, G3BP1, RNF167, GALNT9, PPM1G, APEX2, ZNF846, ZNF518A, NPIPB4, LRRC1, GPIHBP1, KAT5, HMG20B, SPATA24, ZCCHC3, PIERCE1, UQCC4, SEBOX, CKS2, YARS1, FAR2, MTBP, PUF60, CCDC142, JOSD1, IGFBPL1, USP31, NYAP1, ARK2C, SNRK, CWC27, C1orf53, UBE2Q1, CELF4, F8A1, COL6A6, EIF5A, ZNF224, CHCHD6, LRRC23, TMEM163, LAPTM4A, SGMS2, PAN3, BOC, PPP4C, CD68, ATRX, ZNF254, KIAA0586, THBS3, SCHIP1, HTRA2, CATSPERG, MIF4GD, PRKAR2B, ZNF606, TTLL9, DNMBP, MYH7B, HOXD9, HMOX1, COPS7A, PTER, IDS, CHD1L, PGAP1, RNF113A, ESCO1, CPT1B, GET3, C17orf58, NFXL1, TOP1MT, SRPRB, SPA17, PIK3C2B, ZFP92, DNAJB1, SLC35A2, KPNA1, USP25, ISG20L2, NAT9, DDIT4L, TUBG1, BMP2, RAB5C, EIF4H, DUSP14, TSSC4, RAB38, OXSM, DDRGK1, GRID1, NXT1, PTPA, PYY, GPR107, QNG1, ARHGEF11, ZNF37A, PNO1, SIL1, TRARG1, YIPF3, IMP4, HFE, ZNF182, ANAPC10, NMRK1, CEP290, ALDH18A1, PRIMA1, PRDM16, TOMM34, YTHDC2, SCARF1, PGAM1, DDX19A, GRB2, ZNF431, PLXNB3, NCOA1, H2BC18, LRRC27, FARSA, CRAMP1, SPATA7, HSP90AB1, ARID4B, ZMAT2, C17orf107, ZNF91, NANS, RECQL5, ABCA6, PKD1L2, DYRK1A, DOLK, LILRB5, SRRM2, APCDD1L, POLE3, EMP2, C11orf24, TNRC6A, HSPB8, SZT2, SEC23B, TUFM, EZH1, EFCAB14, SPEG, NARS2, PHB2, RNF4, PIK3C2G, MORF4L2, RBP4, PCM1, SLC61A1, NOAZFP, ROM1, MED18, APC, MAN2C1, TRMT13, MRPL52, PCDH18, TYMS, GTF2F1, DAPK1, KCNB2, LENG1, BCL7B, CA4, NIP7, ASAH2B, ABCC9, TP53RK, ALPK2, PSMC4, GLB1, NOL9, NSFL1C, ZNF75A, PDAP1, SIK3, FAM241B, CTSL, RNF25, NPR2, TUBA3D, LAD1, ABCA4, BUD23, PNMA6A, BNIP1, DPP3, YIPF1, CYP20A1, OLFML3, GARRE1, PGAM2, SERPINE2, WRAP53, PTRH1, MAP4K2, SURF6, METTL27, HPR, RNASE4, GPR3, BAHCC1, MAGEF1, PHLPP2, SPINT2, XRCC6, RRM2, P2RX6, ODR4, ZKSCAN8, ABCA9, VTCN1, PHKG1, GSDME, ADAM33, HES1, C11orf58, PA2G4, SCO1, WNT9B, DNAJC8, KIDINS220, KCNF1, VPS72, UCP3, CDH23, PLA2G4B, RRS1, GPKOW, JAKMIP3, LRP4, TRIL, EYA4, SCGB2B2, RICTOR, RAB7A, ZMYM1, SEMA3G, APEH, PEAR1, ZNF439, BCO1, F2RL1, GRIK1, IDH3G, KIAA1217, CCT6A, NOCT, CFAP251, NEIL1, IGFBP3, NR2F1, IL11RA, TMEM169, ABHD17B, UTP18, ITM2A, ZCCHC10, AMOTL2, RND1, SEZ6, CAMSAP2, C9orf72, RGS5, SLBP, RNF144A, THSD4, PDZD4, CADM4, LRRC42, HOXA1, ADAMTSL5, JAM2, USP47, UNKL, GTF2E2, C7, PSMG3, PGAM5, SERBP1, ZNF25, OSGEP, HIF3A, ZNF829, CNOT11, LIFR, EFR3B, PRAF2, DNAJA2, POPDC2, SH3BP5, UBXN1, OPN3, DPAGT1, ARSI, METTL1, RNASEK, GLOD4, TNFSF13, CASP8AP2, KIRREL2, SLC35D4, ARPIN, ABCF2, GFUS, BCAP31, HNRNPC, UBE2T, CCRL2, DEPDC5, NUDC, RB1CC1, TMEM171, ZNF83, ZNF500, QKI, EPN2, SPDYE1, LRRC3, NOB1, SENP3, LRRN1, BRIP1, NOX5, KLHL21, AIFM1, RMI1, SNED1, VSIG2, FDFT1, AKR1C2, TSPAN12, MLANA, SMC4, SLC3A1, UNC45A, UTP14A, TTC14, PNISR, ANKRD42, KRT8, DUSP5, PGCKA1, B3GNT8, GDF11, GMPPA, AKR1C3, ZNF607, MAPKAPK2, IST1, SDC4, USP33, ODC1, STX17, MEIS1, SMARCAD1, DNAH1, ZNHIT2, UBN1, ALDH3A1, HP, ZNF302, SLC15A1, TIMM50, SURF4, FAM177A1, MON2, PLIN4, SRPRA, HOXC4, WDR26, BACE1, PUM3, UBE3B, RGS7BP, CCT5, MECP2, DTYMK, FAHD2B, DOCK4, VPS39, PXYLP1, SQSTM1, MAGED2, PZP, NKTR, LRIG2, ASRGL1, APOLD1, DOK4, FKBP9, NRBP1, ARHGEF25, TOMM40, NCBP1, KLHL33, MTRR, ATXN1, SMS, HOXD10, ZNF780B, GABRP, CEBPG, NUSAP1, STOM, CHN2, LRRC17, IZUMO1, AATF, FBXL22, MAMLD1, TRERF1, HARS1, KIAA1328, TLCD1, PITPNM3, KDM6A, SMCO4, EDEM2, ZNF718, MAD2L1BP, SPRYD3, TMTC4, HOXD11, CLEC18C, TUFT1, ROCK2, ANGPTL1, PIGT, RNF26, LYPLA2, CABP4, ZNF107, RRAS2, CNPY2, EVC, ALX1, INTS14, MPV17L2, ZRANB2, WDR74, RELCH, CCPG1, MPRIP, TMED9, ITGA2B, ATP5MF, ZNF701, ZNF43, KLHDC4, FLACC1, PSENEN, KCNAB3, TNKS2, AFAP1L2, ZNF354C, HOXD1, TIRAP, MXRA5, BCL2L10, FUT2, BUB3, CCP110, NKX3-1, TNFRSF17, CTSC, MTRFR, ATAD5, TNRC6C, RYR1, TAL1, PPME1, ZNF676, GADD45GIP1, USH1C, ZNF565, CD226, DAP, DDOST, PSMD10, CHP1, CCT7, RSRP1, GALNT15, NONO, ZNF511, NCAM1, GALE, DAPK2, TMEM37, SLC22A2, CBLN4, TXNDC12, NEMF, GTF2IRD2, ZNF85, SCAF11, ZBTB43, MYSM1, IFNAR1, PYCR2, CNST, MTLN, RPA1, TNS2, PXDC1, RTN4RL1, CASP6, FADD, WSB1, DDX28, UNC5CL, MEIS2, RGMA, SPRYD4, CEP162, NAXD, NR4A3, EEPD1, AKAP9, PSMC3, FBXL16, ZNF48, TMEM9, WDR53, NIPSNAP3B, PDE11A, TMEM179B, RUVBL2, MEST, MAK, MIPEP, SNORC, UBAP1L, POLE, GAPDH, ATG2B, CFAP184, WDR37, FZD7, SPECC1L, POLR3D, TM2D3, FARP2, GTF2E1, KPTN, ERICH5, MYO1H, PTPRS, ARL4D, PAK1, CEBPD, SUZ12, USP39, GADD45B, ANG, EIF6, ZNF14, CLPTM1L, FAM193B, TMOD4, TIMM8A, GSTM2, FBLN5, STIP1, RAB1B, LGI4, BPTF, UGDH, SYNJ2BP, CINP, ANKH, ELK1, EDF1, CHRM3, TSLIG3A, EPHA4, PKD2, SDF2L1, SENP7, TAB2, GALNT11, VPS33A, EPAS1, H2AC6, PTPRB, ALOX12B, TDRD1, DNASE1L2, GAR1, ZNF721, LIMS2, PPP1CA, AIRIM, RNASEH2A, CCL20, TCP11L2, EXOSC5, CHTF8, AIMP2, NOTCH4, NDUFAF2, PPIB, ZBTB48, DAAM2, DCHS1, MPL, CHRAC1, TMEM176A, TMEM74B, NOP16, HMGB3, EXOSC10, USP15, PDE2A, ADARB1, ACACB, GDNF, CCBE1, COMMD9, HPS6, WDR25, EVA1A, RPH3AL, HCCS, SFXN3, ZNF622, CSTF2, LYG1, ARHGEF17, ZNF587B, TBL2, PGK1, RIPOR3, PDE4A, SCGN, LDLRAD2, IQSEC1, RCAN1, BHLHE40, SYT15, TPSG1, PSMD3, TUBA1C, RPN1, DHRS11, ZNF624, GDAP1L1, SLC41A3, CFAP65, COPZ1, DIRAS3, ATOSA, TMEM102, GPR27, HNRNPF, HABP4, STRN, EPDR1, TSG101, FKBP4, SPTB, DDIT3, KMT2E, CPNE4, TMEM131, ZNF700, SRD5A3, TRAPPC4, THRA, ZDHHC17, KDELR2, N4BP2L2, TRIP11, BNIPL, LMOD1, PIGU, RBM41, PIBF1, ZFYVE16, LPCAT2, NECAB1, ZNF138, BMERB1, CCDC86, TMUB1, AAAS, CDK5RAP2, UACA, RAPH1, MPHOSPH8, ANKRD61, NIPBL, RBM26, MUSK, C1orf54, CRELD2, UBE4B, WWC3, ITSN2, SAP30BP, ARMC3, MAMSTR, IFT81, SPATC1, RASL12, BAZ2B, CDC42BPA, PKD1, SHANK3, GATC, RGS11, ZNF418, CCT3, ALDH1B1, CHKA, MAD2L2, N4BP1, ANKRD12, ZGRF1, IQCN, SHE, NPIPB5, LDB2, RASGRF1, PLXNA4, ATOH8, SAMD13, NSDHL, CEP295NL, CRMP1, H3C4, DCAF4, COX20, SIGMAR1, PTPRM, TXNRD1, NIFK, GOLGB1, BOD1L1, GCC2, PARP3, BRMS1, GEMIN2, KANK2, CDK5R1, GOLGA7, MCTS1, LOC730098, NYNRIN, ANGPT4, VWF, TSPAN1, HCAR2, PDIA6, MB21D2, MEF2A, NAP1L3, MAVS, ZNF160, MARS2, ARF4, ZDHHC3, PAFAH1B1, ADGRB1, PGD, CFAP299, PRMT5, CCDC154, RBBP8NL, DDX19B, GPR63, SLC45A2, ATP1A2, TBX3, RRP9, GUCY1B1, ASGR2, ZZEF1, USP10, TRPM5, GPR17, U2AF1L4, ANXA7, PLEKHG4B, RAD52, HSD3B7, RESF1, EID3, DNTTIP1, SLTM

Column: DB190204SupplementaryData4.xlsx-Global_GS-Symbol
Caption: Supplementary Excel File 3
Genes (1879): FABP1, GJB2, PRC1, GBF1, WDR88, DNLZ, HIVEP1, VPS51, CHRM3, MTFR1, ATF7, NARS2, PCSK1N, IER3IP1, PTCHD1, LIMA1, NUP205, SCAND1, SMG6, CCDC81, LRRC3, VCL, FAM227A, ANO1, MBNL2, ZFYVE16, FAHD2A, GALNT6, NDRG3, DIO1, TBC1D10A, CLEC16A, PEX7, PRRG4, HEBP2, LAMTOR4, HERC2, COL14A1, SUZ12, FBXO17, RPL26L1, NYX, CEP95, KCNG2, PKM, C2CD4A, NBEAL2, RAP1GAP2, TEX264, ARSD, MRPL44, FAM177A1, TMTC1, ZSWIM6, SH2D4A, GABRE, NPAS2, RNF212B, KIAA2013, TUT7, ZHX2, P2RX4, WDR4, RELL2, ALX4, CDH1, NOA1, VPS4B, ZNF331, NME9, ING2, DDX3Y, SPTLC3, OGT, PCDHB6, KIAA1217, ZNF644, LOXHD1, NDUFAF8, TUSC1, TLL1, UTY, EFNA5, HIF1A, PNKD, LATS1, TRIM46, SON, SMAD1, ZNF431, CMTM8, EGFR, TSLIG3C, MSH6, SLC31A2, SPON1, TCP11L2, DYNLRB1, TSPAN33, SLC27A5, SIPA1L3, MPND, VEGFB, RNF183, DNPH1, AMMECR1, LIG3, ARHGEF38, MRTFB, PUM1, SMARCC2, NCOA1, CATSPER2, IMP4, NXNL2, MCAT, PARP1, TBC1D32, ISCA1, ERMAP, ZBTB7C, IPCEF1, ERMP1, CRADD, LEF1, DNAJC4, CTSH, FAF2, ARAP2, OSBP, ARL2, RANBP3L, SCAF8, SPATA18, GDF11, IL17RC, POMGNT1, AURKAIP1, EIF4G3, OXR1, PCDHA5, MARK3, MLLT3, PRKDC, GDF3, MCM3, TMEM120A, FBXO38, SPAG1, RABAC1, NKTR, DNPEP, CEP97, B4GALT7, POLR2A, POLR2J, EXT2, DYNC1I1, ZBTB38, TPR, OTUD4, PI4K2A, STAP2, ADNP, STXBP5, AFF1, RNF186, MYSM1, PROC, PEBP1, CDC73, SERPINI1, SLC25A39, ZNF33A, MGST2, GRB7, MRPL27, PRKACA, CNTNAP1, UQCC6, ACIN1, SETD5, SLC11A2, TTPAL, OAZ1, GPR107, TMEM125, LRMDA, SLC35E1, CCDC106, MRPL23, MRPL2, MECOM, PPP1R13L, KMT2E, NHERF2, TEAD3, KSR1, CANX, ANG, ATP5PB, REXO4, SLC71A2, COQ9, ANKRD13A, ZFTRAF1, SMIM2, GTF3C1, ZFAND2A, ZNF765, GPC1, BRWD3, NAA15, SGPL1, PCDHB3, NCBP3, ISCU, SSNA1, AFAP1L2, CDK10, TRMT10C, TNFSF12, ARHGEF11, CREBBP, PHF21A, G0S2, FOXJ2, SLC25A38, ALG14, HNRNPL, MYCN, ZNF704, PXN, HAPLN1, GPX4, PAMR1, NDUFS4, ATP5PF, H2BC5, MKRN2, PPL, ARID2, DHRS12, UBXN6, DCLK2, HOXB6, PIANP, ZNF829, ADGRD1, MIEF1, ARHGAP1, SPATA6L, L1CAM, TNS3, AQR, RHOBTB1, THAP7, UBE4B, PCTP, NR2F6, AGPAT5, GALE, SEMA3C, MRPS22, ERCC8, BHMT, SPATA13, ZNF234, KLF3, ENO2, ZNF524, CHST13, HSPB1, NABP2, ZNF93, ODAD2, SGK3, CCDC167, DDX31, SNTA1, NT5C2, LMO4, VTI1B, WWTR1, NALF1, SRCAP, FTH1, NSMF, FILIP1, UBA1, AARD, ZDHHC14, LRRC56, SELENOH, MAML2, TRPM4, ZNF143, MAP2, COMMD5, COPS5, KCND1, PARVB, MPST, JMJD1C, TSTD1, FBXO22, CPNE5, SFT2D3, PREB, IMPA2, C11orf68, C5orf24, TRIM37, ISCA2, SYTL4, TMEM150B, MED23, STX10, ESRP1, CDC42BPB, H2AC6, NUDT8, ARSJ, NRDC, PROM1, H3C3, C1orf226, MYEF2, CHCHD10, TM7SF3, SLC25A10, PCDHAC1, SMC1A, PGS1, ST18, PCDHA6, AAAS, BAMBI, APRT, SMIM1, TUBA4B, GNL3L, FTL, TMOD3, CCDC85A, RSAD1, SEMA5B, CDC5L, THBS3, ARL16, UGT8, HOOK3, DMTF1, USH1C, ENAH, RASEF, DHX9, NIPBL, ABLIM1, HMG20B, RENBP, ZNF841, SEC23B, ATP6V0E2, COG3, MCRIP2, ZNHIT1, C1orf116, C1orf174, BMS1, TRIR, CISD3, MRPL37, TM6SF2, PLAAT5, ITGA1, RPS6KB2, ZNF397, ZNF701, GLYCTK, CXCL14, H2AJ, H2AC21, GCN1, CPD, TSSC4, SLC39A10, CACFD1, SEC24A, NUDT22, RNASEH2C, RBM34, ISOC2, TMEM177, PLCB1, SDHAF1, PLAC9, TIMM13, SLC25A1, BTBD6, YAP1, MRPL18, EFTUD2, ANKRD28, IVNS1ABP, EPC2, GUK1, UPF2, NDUFA12, TPMT, CASTOR1, CHRAC1, ERICH4, ABHD17A, RAD54L2, SLC25A18, MYG1, EFR3B, PCDHA7, TMEM115, CCDC51, PLEKHJ1, ZNF665, HOXB4, NUDT16L1, CAST, ADCY5, MRPL55, AKR7A2, KAT7, CD24, HPN, DDX46, PFKFB2, BDKRB2, GATD3, APBB2, ACSS2, FAH, CNTNAP2, PI16, MICOS13, MPRIP, AP2B1, REX1BD, MSN, CLU, ADIRF, SUPT5H, TTC14, ZNF587, ZBTB26, PIP5K1A, ROGDI, NAA25, PINK1, PNMA6A, ABHD17B, HAGH, TMEM266, DUS1L, NT5C3A, CERS5, TST, RBM25, PAK2, RRAGC, PDLIM2, IQGAP1, CPSF4, SUPT6H, HAX1, CDK12, CHD4, SNAPC4, LYRM1, TRRAP, TLE4, EXOSC4, B4GAT1, ACADS, DPYD, PAK1, FADD, THBS1, CARMIL1, SLC22A15, AVIL, FUT9, PHF6, BDH2, DDIT4L, JDP2, NCOA6, STRN, CCS, IFT80, SLC25A11, ATRX, ATP2C1, GCSH, CLDN23, NDST2, HACL2, CLPP, USP54, NDUFAB1, SNCG, MRPS11, TMPRSS3, NAIF1, DEPDC5, TMEM88, ZNF428, CD46, ZNF562, PTPRG, SNRPB2, FAM50B, PCDHA13, RANBP10, ST6GALNAC2, MTRES1, AGBL4, DAPK1, TTC17, DUSP14, PHF14, SORT1, KIAA0513, SERINC5, SIGLEC16, ODF2L, LGALS2, C10orf88, KIAA0586, TDP2, TBL1X, HDHD3, TUBB4B, MTOR, TIMM44, UQCC3, EPN2, SPIN3, PLEKHN1, TMEM45B, DRD5, HMGCL, TMEM60, TTLL4, FBXW8, RAB11FIP1, LACTB, TMED6, BPTF, AAK1, ACP1, DDX17, PARP10, VEZT, INTS4, MPI, GPD1, DPM3, KHDRBS2, CCDC60, TMEM174, AIF1L, IL13RA2, AK6, SELENON, ZNF160, RSF1, ACOT7, GANAB, UQCR11, ZNF440, PPP2R2D, FBXW5, FAHD1, EXOG, PPP2R5E, SH3RF3, KMT2A, LAMA2, ATP5F1D, NDUFAF6, NTRK2, OPTN, FAM174A, MORN4, ALPK1, CIAO1, INIP, ECI1, XPOT, SRCIN1, GLRX, TRAPPC2L, CYP27A1, CIAO2B, EDIL3, CNTROB, ADAMTS18, SLC2A9, SUSD3, CDC50B, TFAP2C, GLTPD2, DNM1L, ANKRD52, PRKCI, USF2, ERICH5, BLNK, MYH10, GALT, CCP110, GALC, UBXN4, MPDU1, PCDHGB3, MATR3, MSRB1, SOX4, ZNF135, PRKCQ, SIRT7, GGH, QTRT1, DHRS4, A2M, NDUFS6, TRA2A, TOP2B, BEND5, KLHDC3, TMEM219, SMARCA1, BCLAF1, GPRC5A, BAZ1B, PROX1, ADAMTSL2, MYO5C, CMA1, MAP3K7, FIRRM, MYLK, SLC2A1, TBC1D5, TXNDC17, NUP153, MYO19, KIDINS220, NUDT14, PFN3, FAM43B, MADD, TIMM21, EDF1, LRP4, NMRAL1, DNMBP, HSD17B11, NUDT15, SYNE2, DOP1B, BAG5, MAPK1, NAV2, LEAP2, ZNF768, TMEM181, UBE2E2, EXOSC10, PCDHA12, COX6C, WASF2, MRPS34, TMEM98, DDX49, RPP25L, ABHD2, GPR162, NOL9, YTHDC2, RNF144A, GRHL2, LSAMP, SSBP3, HOXA6, PMVK, ATG2B, GDPD3, PCDHB2, PSAT1, MC1R, PCDHB14, NENF, CHMP6, CHM, RBMS1, TFAP2B, MYO9A, SDHD, SACK1B, PCDHGA7, DDX21, STUB1, PCDHGA12, PDZD8, CSGALNACT1, EBP, DNAJC10, ZNF787, MOGAT2, BCCIP, RAB24, PPRC1, ELOVL6, PDF, CHD5, PEX16, LMO7, CSRNP2, ATRN, NBN, CDK5, CTXND1, NVL, SCUBE3, ERG, CYFIP1, SMARCAD1, ZDHHC4, RAB11FIP2, VPS28, YIF1A, TACO1, RAB5B, SIRPB2, PPP1R35, CRYBG3, RTN4RL1, ZCRB1, SWAP70, SPIN2B, POF1B, SNX30, MPV17L2, ZNF367, KDM5C, GADD45GIP1, CHST11, DDHD1, ZNF292, GFER, CENATAC, MGMT, TMEM62, TMUB1, RGS9BP, FCGRT, H4C4, DENND4A, PPCS, PCDHB12, PPARG, PHPT1, ABHD8, H1-2, PFKFB3, C1orf56, COPE, TRAPPC5, ZNF619, LMO2, OCIAD2, CPAMD8, CHLSN, C6orf120, GSTCD, DOLPP1, LNPEP, GMNN, FASTKD4, BST1, NFE2L3, PANK1, MRPL36, ZNF333, ABCE1, ADAM10, NAALADL2, NR1H3, XPO5, FAM111A, EMX1, NXF1, EFNA1, MRPS15, SOWAHB, ATP11A, PRR13, PLCL2, ABL1, NDUFC1, TRIB2, LGALS8, SLMAP, NREP, TGOLN2, SNRNP200, NHERF4, SPRYD7, STARD13, THAP11, PRELID1, PCDHGB5, ANGPTL6, MRPL43, ZFHX2, LRBA, TSEN34, KDM7A, PRR5L, TMEM139, MAIP1, IDE, CIMIP2B, KLC4, ACY1, SEL1L, IGFBPL1, NUPR2, ZNF576, SF3B5, ZNF281, RTF1, MUC1, FABP3, DNASE1L1, NUP133, FRS3, TYMS, RHBDL1, SLX4, SEC24D, ARC, RCOR1, CTNNA1, MDH2, HIP1, PTK7, SYNJ2, DICER1, CRMP1, CADM4, RPS28, EIPR1, SDHAF3, TM4SF5, BORCS7, EVA1A, NUP214, ZNF610, R3HCC1, TSPYL5, TMPRSS13, RBBP8, ORAI3, BAZ1A, COL22A1, RPRD2, TSEN15, GNE, MT1F, UBAP2L, FKBP9, THADA, INKA1, DCAF16, MRPL38, BAIAP2L1, PCDHB13, SMG7, TLK1, CDPF1, SNRNP35, KAT8, SDHB, RGMB, SPAG4, L3MBTL1, AFAP1, SRARP, EXOC4, NDUFS7, SMAD3, ASPDH, RIF1, UROD, WIPI1, COX8A, BACE2, LTAP1, POFUT2, GLOD5, AAMP, SAMD11, RBP5, ERICH1, CDH4, CCNQ, FCAMR, AQP11, C1QTNF12, PEX39, CAMSAP2, SLC38A1, LTBP1, ELOB, KLHDC2, RNF181, EBAG9, ZFC3H1, HOXB5, SLC2A4RG, SORBS1, RASA1, CELSR2, RGN, PBLD, MORC2, PGRMC1, MTMR14, CPM, CYB5A, PAAF1, ZNF107, ACAT1, ZNF670, CPSF7, RUFY2, EDRF1, DUT, HSD17B10, PAPOLA, LTC4S, E2F5, STT3A, MT1E, FHDC1, NECAB2, SMIM10L1, ZNF888, ALKBH5, SLC25A28, NFATC2IP, CDH3, CHD1, ECI2, ACOT4, PCDHA11, MTHFS, QSOX1, NEMF, SLC6A1, TRMU, DST, SURF2, DNAJC12, TUBGCP4, MRPS2, DPEP1, PCM1, SGPP2, POLH, MAVS, RNASE4, HCN4, PABIR2, HSD17B2, RCC1L, C19orf12, ZDHHC17, TM7SF2, VMA22, CCNT2, LGALSL, HMGCR, SLC33A2, NUP98, UQCR10, INO80C, NIT2, ECSIT, EOGT, ETNK1, KLHL30, TMEM39A, CLIP2, PLAAT3, PEX5, PIK3C2A, TBC1D4, PAOX, AQP7, UBE2V1, MBD5, CDC34, TPPP3, ASCC1, OCLN, KCNMB3, SPATA12, RPGRIP1L, GSTM4, ZNF660, IPO9, USP49, SETDB1, DSC2, CTXN3, NAT8, HK1, EP300, FKTN, EDC3, TMEM127, PLEKHH2, PRKAA1, DHX15, DACH2, CLPTM1L, SNX5, NCOA5, TMF1, POLD4, LIPH, VPS53, COLEC11, RAB3IL1, CHCHD5, GALK1, CRISPLD2, FUOM, PRPSAP2, SGIP1, DDX19A, RAB17, FUZ, WNT7B, PLOD2, SDR39U1, MDM4, PRPF3, SIGLEC11, RNF150, PDZK1, ZNF621, FDX1, TANC2, NRL, MTX1, OGG1, PPP1R14A, THSD4, METTL9, SSUH2, ENDOG, ZNF197, CDH9, TSR3, SYTL3, MALSU1, SIRT2, SLC4A7, NCBP2AS2, NDUFS8, AGPAT4, PCDHGA4, WRN, DSG2, PRDM2, CRPPA, KITLG, CDKN2C, DDX52, ADGRF3, ICA1L, MIOS, POLK, MSANTD2, TP53I13, BCAS1, USP33, ZNF845, NCR3LG1, ZNF846, APP, SEC61B, FAM76A, SWI5, WASF3, RILPL2, MIER1, MYH9, ANGPT1, ETFA, HNRNPUL2, YAF2, TRAM2, NDUFA7, PRP4K, PCDHB5, HOXB9, UCK1, GPM6B, LIPG, TMEM138, ZNF624, NDUFA2, RAMP3, HINT2, ROCK2, NUBP2, RAMP2, UBAC2, NAA30, HSD17B14, PRAP1, SERTAD3, GPATCH3, TLE3, FUT2, NDUFB11, TPRKB, PMPCA, TMEM37, ECH1, SENP1, NHERF1, TMEM101, CREB3L2, FER1L5, PHB1, PCBD1, MAF1, BEX2, SNORC, MYO3B, FAM43A, RBM33, ACVR1B, OSBPL3, G6PD, KLHL29, SLC22A6, DOCK1, PEX10, NOSIP, RNF135, HMOX1, WDR13, GNPNAT1, NTPCR, SLC4A5, CLINT1, ATPAF2, PRRC1, REST, FCHO2, B4GALT1, PDCD2L, MBD3, USE1, EPHX2, CAPN6, CFAP90, FAM81A, ZNHIT6, ARK2C, PRKD1, PLAAT2, LY6E, SNED1, SLC5A2, TNKS, ALKBH7, GET3, TGFBRAP1, RHBDD2, ZNF616, SLC25A33, COG5, VLDLR, EML4, CEBPG, POLA1, PRRG1, ADGRF1, PRSS16, MLST8, PCDHGB1, GALNT16, EMC1, ZFAND2B, ZNF511, ECHDC3, OGFOD1, EXOSC7, ZNRF2, MED12L, MYBPC2, UNC119, KCTD21, KIAA0753, USB1, GPKOW, ZDHHC24, STAT3, PHF8, MRPL12, HMGXB4, CFAP263, RPS6KB1, POLDIP2, CLIP1, DNAH17, TTLL5, ARID5B, SFSWAP, OS9, COPA, CCNA2, SIM2, MAB21L3, TMED1, CNOT12, STRIP2, ELF1, MPC2, CLCC1, MACROD1, RBPJ, TMEM134, TMEM53, OCEL1, PCDHB4, HOXB3, TMEM141, PRADC1, IMP3, LAMTOR5, WSB1, ZFP2, FRY, TOP1, DGCR6L, ZNF618, TRADD, CACNA2D3, RNF111, GHRHR, ZCCHC14, MTLN, SUPT16H, HUWE1, FCRLB, PCDHGA2, TACSTD2, ARAP1, MRO, COMMD4, UTP25, ESRRA, TIMM10, USP48, KDM5D, CRB3, CRIM1, LRRFIP1, HS1BP3, ADAM17, ARHGEF4, TTR, CTDSP2, PTPN13, TMT1A, SPATA31H1, NSD3, WNT4, GPATCH8, SEC23IP, TMEM203, TARBP2, PLSCR2, FUBP1, C8G, SLC7A1, KLHL13, PHACTR4, CMC1, MXRA5, MRC2, PLPP1, RGS5, SLC25A29, WAC, MAP4K5, HMGN3, PCDHGA5, DPYS, CSNK1A1, CHRNE, ATP6V1F, CFAP251, TMEM200B, ABCA4, SASH1, RIMKLB, ZNF10, GPCPD1, AGTRAP, ANKRD54, FGF11, SPATA24, ATOX1, FBXL15, ADH5, RMDN3, DIS3L, PXMP2, MPLKIP, EVC, CFAP221, THRAP3, PATL1, CTDSP1, SNX3, H4C16, IZUMO4, PCDHGB2, UTRN, PKNOX2, SRGAP3, CEP295, SAT2, ZNF558, PDXP, PSRC1, TEX30, CIART, SYNE1, KANK2, BAZ2A, FAR1, EID2, TINAG, KIF24, TLR5, FAM50A, FLNB, PLEKHG7, POLR1D, ATP23, AHI1, DDX56, DROSHA, ZNF655, C19orf25, TFRC, GRID2IP, VGLL1, C1orf122, POLR3B, PSMG3, PCDHA10, DENND2A, HPCAL1, NFYA, PPARD, F12, FRMD4A, KHDC4, RAB5IF, BMP6, HIVEP3, ZRANB3, COPRS, CADM1, C1orf210, SAMD4A, ZNF638, C18orf32, ZNF12, CTNND1, SLC66A2, GLI2, LARS1, MTMR10, MED14, YLPM1, DEXI, MPP1, ARHGAP17, GATAD2B, SKIC3, NR2E3, TMEM70, SEPHS2, NCAPD3, MRPL57, NCAM1, SLC6A20, PKIG, PSMD9, SH2D3A, TRAPPC6A, ABRA, ZNF286A, PPP2R3A, KPNB1, SNRNP25, TLK2, QPRT, CFAP20, STK16, EHF, LRRC75B, CRAMP1, HGSNAT, ZNF326, SDCCAG8, STAC2, NPC1, ARMC10, IFI27, ARID4B, GADD45G, ETFB, BCL2L10, IRS1, ZKSCAN7, NDUFB7, PPP1R16A, MLPH, GART, MTIF3, TMEM160, SLC2A11, SLC35D4, CXADR, DPT, WDR26, RIC1, LSM4, SEC14L1, KPNA1, DLG5, GPD2, SLC6A6, ZRANB2, SMARCA5, ZNHIT2, GPR160, TCF12, BMPR1A, MED11, ARCN1, PDHB, DPP7, ZNF688, PCDHA2, QSOX2, C9orf72, TXNL4A, VEZF1, ERC2, MYO1E, C16orf86, SRPX2, FETUB, CLTB, RELCH, CYC1, SPRYD4, NAT10, SEC13, MRPL20, EMC8, PAFAH1B2, TMEM176A, ALX1, NAPB, USP27X, BLVRB, DPY19L3, COQ3, PRRC2C, ZBTB24, CIP2A, CDK5R1, PDS5B, AKR1A1, ALPK3, ANAPC11, IRAG2, FAM174C, SLC10A7, NFAT5, ATP6V0B, YDJC, CHCHD1, PHKG1, DIAPH1, GRIK4, HABP4, UTP20, AATF, CCL28, NFKBIB, STXBP4, NPL, OXLD1, TMEM11, NUDT2, DMAC2, MAP3K12, CLEC3B, ZNF484, LURAP1, ID2, GPS1, PRPF8, NDUFB6, MSRB2, IFIT1, SLC7A7, EBNA1BP2, AIFM2, NSMCE1, GSTK1, ZKSCAN8, GPSM2, NMB, USP7, PCDHGA3, MYO1C, ZFHX3, MPV17, RASSF9, GPNMB, MTCH2, AIG1, GCHFR, TJP1, CDC27, GALNT3, NDUFB10, ARFGEF3, LAMC3, IFRD2, MYO10, SMURF1, ZNF347, ARHGEF10, ZNF805, ACY3, PCGF3, HNRNPU, SUPT20H, CLMB, BAZ2B, WDR74, KDM6A, TMEM176B, KATNIP, DHCR24, BCL9, PITPNA, HECTD2, ESR2, IFT122, GALNT15, COQ4, ABCC11, MIDEAS, GFPT1, RPS19BP1, CHCHD4, ABCC5, RFX3, RAB3GAP2, CTBP2, UFSP1, ECHDC1, TIMMDC1, GLRX5, IL18BP, C1orf115, MRE11, PIGG, BOLA1, SIN3B, LRRN4, LENG1, SHROOM3, MIS18A, HOXA9, GAMT, NPEPPS, CMAS, GLUD2, RARB, MAPKAP1, FNBP4, ERLN, UBE2V2, ASB13, MITF, TOMM5, RB1, SOSTDC1, SNRK, ARIH1, ANTKMT, CHPT1, SLC17A5, ATP5IF1, DCAF1, NCBP1, RETSAT, CCDC14, H2AC20, BLCAP, PCDHA3, CNST, PSD, DAAM1, MYO1D, SNAPC2, SLC35D2, MTFMT, PPP1R3D, ACOT8, CAMK1, PDE7B, R3HDM1, MLYCD, CLASP1, NAGPA, SMC5, PMM1, ATP6V0D1, ASGR2, TRIM71, ZNF57, RDH14, TUBB2A, POLR2E, NQO2, SLC51B, QDPR, SPAG7, SMTNL2, ZCCHC3, BNIP3, RGCC, BAD, SHBG, GPT2, LIME1, ARL6IP4, UQCRC1, GMPS, SOAT1, BIRC6, HEATR5A, FGA, SLITRK4, LPIN1, ZFPL1, MRPS26, SUMF1, H2BC21, OFD1, PAPOLG, PCDH7, SELENOP, LTN1, EIF2AK3, ARHGAP29, NDUFA11, VWA2, KYNU, WDR36, ANKRD17, REV3L, LAMB1, NOS1AP, METTL26, PLIN2, RBM5, POLE, RASAL2, BRI3, CASC3, C1orf35, AKR7A3, SIN3A, ECHDC2, P2RY1, RBM27, NDUFB8, KCNJ16, SUSD6, SCAF11, NTHL1, BRI3BP, SDSL, SHARPIN, LTB4R2, ZSCAN21, MSS51, COPZ2, SPEF1, ATG4D, RMND1, GPR132, NGF, ZFP1, MISO1, COTL1, EFR3A, BRD8, RFX7, METRN, BLOC1S1, HMCN1, ERI3, RPUSD3, BCL2L15, DENND2B, ACKR2, KALRN, CKAP5, NDUFAF3, ZFAND5, NME3, CGREF1, GJA1, STK36, ZNF771, MRPL58, EYA4, ATR, KANSL3, ISLR2, LRRN4CL, REL, ZNF561, MFN1, SRRM2, MED12, MIX23, PDZK1IP1, SLC25A5, GPHRA, KMT2C, NAGS, TEAD1, EFHC1, TMED4, UCN3, PPA2, ERFE, GRIK5, INO80, TASOR2, TMEM214, GEMIN5, BROX, MRPL41, LIFR, KGD4, SEMA4B, ACP5, PCDHA9, ZNF358, BBOX1, POP4, H1-4, SLC9A7, EPRS1, LRRC43, ZFX, BRD10, SLC22A7, TRIM2, GUCD1, EIF6, APPL2, TBC1D16, CAPRIN1, QSER1, ALKBH6, PTPRU, RPS27L, COPS6, ANXA11, COX14, ZBTB49, SIVA1, TPP2, HMBS, APOE, SEMA4A, EVC2, RBM28, NDUFA3, ITGA2, RBPMS, IDH3G, COX5B, GGA3, SLC30A4, CPLANE1, MRPL34, RBM26, B3GNT4, ZNF662, HYOU1, GNPTG, PISD, DCPH1, ACOT2, KHK, C8orf82, CCAR2, TMEM223, MAP4, BDP1, DYNC2I2, SLC47A1, CHST9, INSYN2A, NT5C, JAGN1, DHX33, TMEM150A, PAFAH1B1, CLCN3, RTL5, DUOX2, SLC29A1, RPS4Y1, ARF3, TMEM82, AHSG, ZNF708, HERPUD2, PCARE, SYTL2, GAS1, TMC4, TPRG1L, SLC3A2, ACAA1, SLC24A1, NINJ1, CALML4, SETD4, TSTD2, SETD3, UGGT1
